Paper: PMC3818818
Source: Rummagene, which extracts columns of genes from supplementary tables. Genes are given as human symbols even where the study used another organism, and not in the table's order.

Column: BMRI2013-505864.pdf-5-Gene
Genes (6): HOXB9, NOX4, PCNA, CDKN1A, NOX1, ATM

Column: 505864.f1.pdf-0-Unnamed_0; 505864.f1.pdf-1-Unnamed_0
Caption: Supplementary Information: Table S1 represents the fold change of all genes for a given time-course in EMT (+TGF) and non-EMT (-TGF) states of HSAECs. For genes whose expression value could not be measured, their fold change value is marked as NA. Table S2 represents the Z scores of all genes for a given time-course in EMT (+TGF) and non-EMT (-TGF) states of HSAECs. The method of Z score calculation is explained in the Methods section of the manuscript. This is a standard transformation that expresses the sample deviation from the row mean in standard deviation units, and allows gene expression data derived from different microarray studies to be comparable across experiments. For genes whose expression value could not be measured, their fold change value is marked as NA  Click here for additional data file
Genes (33): IFI27, SOCS3, NFKB2, IL6, TSLP, TNIP1, HOXB9, PSMB9, PCNA, SNAI2, MX1, TM4SF1, TRAF3, TRAF1, IRF1, ITGA2, STAT1, SMN1, NOX1, STAT2, IFNL2, SOD2, IRF9, TAP1, IFNL3, JUN, ATM, TWIST1, CCL5, TNFAIP3, IFNL1, TWIST2, NOX4
